Paper: PMC7916971
Gene lists read by software from the paper's tables and supplementary files (Rummagene). Names were converted to human gene symbols, whatever the organism studied; row order is not kept.

Column: viruses-13-00279.nxml--TRIM
Caption: the kinases IKKs and TAK1; and the transcription factors IRF3 and -7 and NFκB (**Table 1**)  TRIMs in the regulation of Interferon (IFN)-I-mediated innate immune networkTRIM3TRIM4TRIM5αTAK1TRIM12c in miceTRIM6IKKεTRIM7TRIM8IRF7SOCS1PIAS3Interaction (?)TRIM9sTRIM9TRIM11TRIM5TRIM13MDA5TRAF6NEMOTRIM14cGAS, TBK1MAVSTRIM15TRIM19HFV TasLCMV ZhCMV IE1STAT1/2Pin1 (by TRIM19IV)Ubc9 (The only SUMO E2)NFκBPromotes IKKε-mediated p65 phosphorylation and NFκB activityROSTRIM20IκBαTRIM21FADDIKKβIRF3K48Interacts with ULK1, Beclin1, and p62IRF5IRF8TRIM22Influenza A Virus NPHCV NS5ATAB2TRIM23TBK1TRIM24RARαp53TRIM25RIG-IISG15ZAPTRIM26TRIM27IKKα, IKKβ, IKKεTRIM28TRIM29TRIM30αTAB2/3TRIM31TRIM32STINGTRIFTRIM33TRIM35TRIM38cGAS, STINGNAP1TRIM39TRIM40TRIM41TRIM44TRIM45TRIM56cGASTRIM59TRIM62TRIM65TRIM68
Genes (56): ROS1 ISG15 FADD TRIM27 IFIH1 TRIM3 MEFV TRIM65 TRIM33 TAB2 TRIM7 TRIM11 TICAM1 RIGI TRIM26 TRIM5 TRIM21 IRF7 TRIM31 IRF8 TRIM35 IKBKG TRIM68 TRIM41 TRIM45 TRIM59 TRIM44 TBK1 TRIM40 TRIM22 MAVS IRF5 TRIM28 STING1 TRIM24 TRIM6 TRIM39 TRIM32 TRIM25 TRIM15 TRIM23 PML TRIM4 TRIM38 TRIM8 IRF3 TRIM29 TRIM56 ZC3HAV1 TRIM9 TRIM62 PIAS3 TRAF6 TRIM14 SOCS1 TRIM13

Column: viruses-13-00279.nxml--Synonym
Genes (33): TRIM21 TRIM5 TRIM32 TRIM39 TRIM4 TRIM22 TRIM38 TRAF6 TRIM8 TRIM25 TRIM11 PML TRIM24 TRIM28 TRIM35 TRIM56 TRIM59 TRIM27 TRIM26 PSMC2 TRIM45 TRIM13 TRIM3 TRIM31 TRIM9 TRIM44 TRIM15 KRT27 TRIM41 TRIM23 TRIM62 TRIM68 TRIM7
